Paper: PMC13725566
Gene lists read by software from the paper's tables and supplementary files (Rummagene). Names were converted to human gene symbols, whatever the organism studied; row order is not kept.

Column: ANIE-65-e5181266-s001.pdf-0-S4
Genes (14): RPS13, RPS15, RPS16, RPS17, RPS18, RPS19, RPS20, RPS21, RPS23, RPS24, RPS25, RPS26, RPS27, RPS28
